Paper: PMC4988459
Source: Rummagene, which extracts columns of genes from supplementary tables. Genes are given as human symbols even where the study used another organism, and not in the table's order.

Column: cin-15-2016-163.nxml--GENE
Caption: was the most characteristic gene in all the CSCs (Fig. 6C and D and **Tables 8**)  Common upregulating genes of all the CSCs compared with hiPSC 201B7TMED9RNASE1NGFRST3GAL1TNS4BTG2SLC16A3CD177CES1GDF15STMN2FAM20ANPPBCD99MYL7PRSS23AHNAKLOC152573
Genes (17): PRSS23, TMED9, CES1, RNASE1, FAM20A, BTG2, NPPB, TNS4, ST3GAL1, STMN2, NGFR, CD99, SLC16A3, GDF15, MYL7, CD177, AHNAK

Column: CIN-15-2016-163-s001.docx-0-Gene
Caption: ZIC3 of the CSCs expressed at a level equivalent to those of hiPSCs (201B7) (**Supplementary Fig. 1**)  Supplementary Figure 1. Normalized intensities of (A) hESC/hiPSC-enriched genes and (B) housekeeping genes. Each rectangular shows min to “min + (average+2SD)” which we used as threshold in Figure 1C. Normalized intensity i’ was shown in base-2 logarithm on Y-axis.Supplementary Figure 2. Backside of spheres shown in Figure 2A.Supplementary Figure 3. Comparison of the normalized intensities of top 10 genes including Y-linked genes nearest to the IP in iPS-CC1. These genes were analyzed by sSOM with IP and aligned by the order of NSD. Graphs were depicted as mean + SD. Normalized intensity i’ was shown in base-2 logarithm on Y-axis.Supplementary Figure 4. Comparison of the normalized intensities of top 10 genes including Y-linked genes nearest to the IP in iPS-GC1. These genes were analyzed by sSOM with IP and aligned by the order of NSD. Graphs were depicted as mean + SD. Normalized intensity i’ was shown in base-2 logarithm on Y-axis.Supplementary Figure 5. sSOM results without feature scaling. These spheres were sSOM-calculated with normalized intensity (i’).Supplementary Table 1. Top 10 upregulating genes including Y-linked genes in hiPS-CC1 compared with hiPSC 201B7. Graphs of these genes were shown in Supplementary Figure 3.Supplementary Table 2. Top 10 upregulating genes including Y-linked genes in hiPS-GC1 compared with hiPSC 201B7. Graphs of these genes were shown in Supplementary Figure 4.Note: *NSD: non-significant distance
Genes (9): MAZ, TAFA5, RPS4Y2, EIF1AY, ERF, RPS4Y1, ANP32A, SLC39A7, LRRC14

Column: CIN-15-2016-163-s001.docx-1-Gene
Genes (8): APH1A, MT2A, RPS4Y2, KDM5D, MACROH2A2, EIF1AY, ID2, RPS4Y1
